Paper: PMC8830420 (part 3 of 4)
Gene lists read by software from the paper's tables and supplementary files (Rummagene). Names were converted to human gene symbols, whatever the organism studied; row order is not kept.

Column: 41388_2021_2123_MOESM6_ESM.xlsx-Spreadsheet_2-Unnamed_21
Caption: by GSE1 only in DMSO condition” and “GSE1- bound regions only upon MC2580” (Table **S5**)  Table S5
Genes (1777): ALX4, SDK1, ZSWIM4, TMTC4, CEP85L, VAMP5, NFAT5, ATP2C2, BRD10, KLHL8, USP12, ZAP70, ARSB, MTMR3, DUSP4, ZNF784, DSCAML1, TP53BP2, CRHR1, AKTIP, FCN2, SLK, HDC, CARM1, RAPGEF4, TNFRSF10C, ARVCF, VPS8, NANOS1, OR6P1, RBPJ, TKT, CYB561, RFX8, WDFY4, RFC4, ZMIZ1, CPQ, IFNGR2, VASP, DLX1, AUTS2, XBP1, SC5D, TMEM39B, SRPK1, NUDT4, LCP1, TRIM9, OAF, ADK, TIGAR, TTLL4, RPA2, HDAC4, GIGYF1, GJB6, SOX4, LOC728743, RNASEH2B, PLB1, FHL1, CNR2, DDX6, DLG2, MSN, HSH2D, GPCPD1, OLFML3, RSL24D1, SLC24A2, FBXO32, FBRSL1, BCL2, SPSB1, KLHL42, XXYLT1, USP19, SCPEP1, EDEM1, BCL11A, KREMEN1, HUWE1, C1QTNF7, ZNF365, ACAD10, IER2, PSMA6, MRPS26, ANKRD29, P2RX4, MYH11, ROR2, FMNL3, GRIK2, ARPC1A, GPR68, SNTB1, MAP3K7, FMN1, RIMOC1, CPA6, DDN, TANK, ABLIM1, ODF2, SLC6A1, RP1L1, AMN1, SV2B, RIOK2, MILR1, SDCCAG8, BCAS4, BCL2L1, ST3GAL6, EMID1, KIF3C, SIRPB1, OSBPL5, IL6R, PIK3R6, LRRN1, DGLUCY, CRKL, PFKFB4, ID3, NT5M, SNAI1, C16orf95, UBE2J1, EPOP, ABLIM2, MARCHF3, ZNF44, ADGRA2, TPST2, MIA, PLCG2, PPTC7, PHLDA1, CXCR4, SIRT5, DLX4, PDLIM3, HDAC7, CORIN, MSH6, TG, MYO5A, MAP4, ZFP90, DDX18, TOMM20, UBE2QL1, COL4A2, NLRP12, ARAP2, PHF19, GALNT2, ENOX1, CNTRL, ST6GAL1, SIAH1, CGAS, SMPDL3B, CFP, FGFR3, LRRFIP1, SPTBN1, CEP170, NFIC, TMEM268, SPRED2, GNRH2, VSIR, CYBB, ERBIN, FOXK1, ADCY9, DELE1, CFAP99, RASSF5, AZIN1, RAB27B, ADRB2, TPST1, PIBF1, SFTPA1, UBN2, RBMS1, C19orf12, WIPF1, GPR55, PPP1CC, LINGO2, LATS2, NT5DC4, LMBR1L, SLX4IP, LRPAP1, RASSF3, DTX1, NAA25, NHSL2, CXXC5, CFDP1, RMI2, COX7A2L, DUSP22, RCN1, PDCD11, FHOD3, PEX14, EML1, TP73, LRP8, GPR174, KIAA0513, GLI2, SERTAD2, TES, NFKB1, CHI3L2, LASP1NB, GCLC, RGMA, ERI1, RAB2A, CCZ1B, FAM222B, RXRA, YBEY, ZNF143, CRYBG3, ABCB11, ATAD2B, CD109, RGS12, PPP6R3, FBXL4, TRAK1, MAP2K2, TCP11L2, TMEM232, SH3TC1, KIF13A, SAT1, C12orf75, CLTCL1, ZNF598, ZNF706, TMTC3, PLAC8, MED4, SARS1, MYO7A, DMAC1, POLR3B, PARP12, TGM5, RNF166, GREB1, LAMB3, DAGLA, VHL, STN1, USP22, VNN2, HES1, MAP3K9, MLXIPL, VGLL4, GLIPR1, ATP5F1E, INPP5A, DCDC2, RASA3, MBNL1, ITPRIP, VCAN, HBP1, RAD51, GZMB, STXBP2, ANO5, MAP3K2, SHH, ASCC2, IGF1R, ING1, BIN2, PIK3R1, SIN3A, HSD17B3, HTRA1, DUSP6, SMURF1, SYNPO2L, PDE9A, TESC, LHFPL6, PRPF38B, CLTC, CCDC12, APLP2, GJC3, SEC14L5, GRAMD4, RAB8B, RAB31, ULK2, DMRT1, RHOU, ANKRD11, PKIB, DHRS9, TRPV6, IZUMO1R, PAG1, IGF2R, EIF5, SGMS1, SLA2, PTK7, TACC1, C7orf25, SLC39A11, NAA16, ATP2B1, SYT1, GRHL2, THOC1, AHCTF1, POC1A, FRY, DRC4, RAB7A, CTNNA1, TNFSF10, REST, KIAA1549, GAS7, ARMC2, DLD, SFT2D3, INAVA, ALCAM, PGCKA1, TTC36, QTMAN, CCAR1, MYD88, CCDC171, ATP6V1E2, MRGPRF, GSR, RTF2, EN2, SNAP47, KCNJ15, CELF1, CHST2, PTGS2, SLC16A1, KRT80, GUSB, NXNL2, DOCK10, TMIGD1, PSPH, TNIP3, TXLNB, IFNA21, TARP, AJAP1, SMAD2, POC1B, PTPRU, CACNA1C, CA5A, SLC38A2, KDM2B, PALLD, GSE1, CUX1, ARL11, NR1D1, KCP, SYCE1, GYPC, RNF130, MBNL3, MSL2, RTL5, ATE1, TMX1, CXCR2, BCKDHB, RTL3, RHOH, EFEMP2, HADHB, ATG16L2, MRPS35, TFCP2, CHST15, SORL1, CXorf58, MXD1, TPM4, IRS2, RSAD2, USP3, SPON2, HIVEP3, CEMIP, SLC71A1, BNIP3L, ADAMTS15, MEF2A, INSM1, SPTAN1, NAPEPLD, DHRS3, EEF1A1, CDH5, FGD4, LY86, HLX, CTSF, SOX5, BHLHE40, GRM4, SLC30A1, COL26A1, TMEM168, FRYL, CUL2, SLC4A4, NRF1, LRP3, PCOLCE, GNAS, PHF8, TGFBI, ENO1, RSPO2, NEU4, DPEP2, MSH2, PCID2, FRG2B, CACNB1, GPX6, NOTCH1, MICU1, ANGPT4, JAK2, MAPK14, IQGAP1, IRAK3, ALDH3A2, KCNQ5, ITFG1, MAD1L1, ASIP, ST8SIA1, POLRMT, MED13L, STYK1, PNLDC1, FGR, PLEKHA5, ASAP2, RASGEF1C, UQCC1, NEMP1, SLC37A3, LPXN, GNB2, ABHD4, TENT4A, SIRPB2, ABCC1, TOP3A, COL15A1, BANP, CTSD, BRME1, LUC7L2, PNPLA6, SYF2, HMGCR, TNFAIP3, NACC2, EPS8L3, GCGR, ADAMTS7, PARL, HSPA12B, FAM163A, FAM20A, ZNF799, ARHGAP25, BPGM, TXNDC11, OCSTAMP, TNFSF13B, SNRNP200, CREBBP, NCOA2, FBXO11, ADAM17, MYBPC1, DPF2, FOXN3, SATB2, ACTN2, NAGS, FOSL2, BMP6, MERTK, DAPK2, GRAP2, ZNF124, ABCG1, MMP2, RPEL1, CHI3L1, PACS2, NIBAN1, CNEP1R1, SERPINE1, LYPLAL1, OPCML, SPMIP10, DUSP7, PROC, ZAR1L, RNASE3, ZNF385A, SLC66A2, SLC8B1, YWHAE, GPR141, GCNT2, HRH2, RAB27A, SLC25A24, BMP8A, GIGYF2, TNS3, EEPD1, CCL3L1, CHUK, SNX18, ZNF395, NIPSNAP2, TM2D3, FAM13A, KIAA0232, VANGL1, ITPR3, PRDM11, COL16A1, GTPBP4, EPS15, EFHC2, IGSF6, ACTR6, LOC400499, PTGER4, GBX2, DHH, HS6ST1, HOXA1, NOG, NMBR, ARHGAP26, CACNG3, QTGAL, SDC2, ANGPTL2, SHISA2, TASP1, TFAP2C, ATP8B4, KSR2, EVL, FAM120A, KLF6, HYLS1, B3GNT2, SOX13, PIK3CB, RREB1, CHD9, OR7C1, TIMP3, JADE2, UBE2R2, SNAPC3, SH2D3C, GOLGA8S, ZNF217, GPR143, GPR88, STK32C, SHC3, DIP2B, ZNF664, IL34, YWHAZ, OCIAD2, GLB1L3, CSNK1E, ARMH3, COL21A1, MAGI2, IPO11, CUX2, ZCCHC2, MTMR12, CAMSAP2, CACUL1, CLCF1, TNFSF8, VWA8, TEK, AMPD3, RTN4RL2, CRTC3, ATAD1, SRFBP1, ANKRD55, SIRPG, EFR3A, ZNF683, ETV5, ATF1, TMEM170B, BCOR, MEGF9, PLXND1, SVOP, LRRC8D, KLF2, IL1A, SMAD6, CNIH3, TPD52L2, APPL2, LAIR1, NRN1, MBNL2, GRK7, TTC13, CYRIA, MAP1S, PRRC2B, NCOR2, BRAP, CR1, SOS2, NEGR1, ALG9, SLC43A1, HECTD1, PCDHGC3, ZNF580, LITAF, IFFO2, SIK3, SNX9, TUBD1, IRF2BP2, STAG1, SMPD3, PRDM13, LDB2, TRA2A, ST3GAL2, NINJ2, RIN2, KCTD12, NCAPG2, DNAJB9, FRMD4A, NMRAL1, INPP4A, CAPN13, RABEP2, ART3, ZNF366, AP1S2, ERMARD, DLL1, TRIM8, SLC12A8, SH2B3, PACS1, LRCH1, PCNX1, EML6, STX1B, ANKRD66, NMT1, PPP2R2D, GALNT17, CNTNAP2, NUP58, CPAMD8, DUSP1, GNPDA1, VAV1, CAT, REEP5, MINAR1, MICAL2, CMIP, PARP15, KLHDC7B, TBC1D2B, UCK2, TRIO, RPS6KA5, SIGLEC5, STK31, LPO, MIDEAS, ADGRV1, SCART1, CLNS1A, FAM193B, OR52W1, ZFP69B, FBXW8, FAT3, SH3PXD2A, STAT6, LAYN, MED9, XRCC2, ARHGEF17, CSPG4, OR2Y1, AQP12B, RFTN1, ITPK1, GPR132, RALGPS1, RFLNA, NUP160, FOS, MYADM, GABBR2, NR4A2, TOP1MT, PAPOLG, ESF1, PABPC1, BATF3, KCNN3, SRSF3, TECPR1, WDR53, SIRT1, FMNL2, ANXA4, ACSL4, ADGRE3, PLD5, TAGAP, EMC8, TMEM230, PTMA, NFKBIA, TATDN2, TSHZ3, GPR3, RSRC2, EFCAB5, COL22A1, DMRT2, SLC40A1, EPAS1, CSMD1, SNX27, EPHA7, CRYBG1, LYZ, FCGBP, APBA2, ZBTB12, TLK1, VPS13C, PDIA5, CREB5, EWSR1, SEMA6B, EML4, HNRNPF, PCBD2, AP3S2, SLC25A3, KIAA0040, TBC1D1, CALN1, MNDA, SNX10, SND1, PPARGC1A, RELN, MYH14, CDH20, CALHM6, PAQR8, AAK1, SCARB1, IFITM3, CEBPZ, AHI1, TMEM239, NR4A1, BCL2L11, RUNX2, ARNT2, EMP1, BCAR3, TLN1, SLC30A3, UTRN, MAPRE3, TBC1D8, ADGRB1, TMBIM4, TRIT1, EPHA1, FLT1, GARRE1, FBXL20, PPA2, ADORA3, ARHGEF3, CDK6, POU2F1, XCR1, TMEM216, FAM117A, PCSK6, EFCAB6, TNS4, DAAM2, MRPS33, SIPA1L2, PGD, RBM19, CHST11, CMTR1, RBBP8, PPP1R18, RPL37A, TBC1D7-LOC100130357, SLC35D3, DNAAF9, GFRA2, EVI2B, SLC1A3, UTP20, ADAP1, AGAP1, TM4SF19, COXFA4, ANXA5, KLHL6, GSS, SAMTOR, ZNF727, UST, SLC25A21, KCNIP2, AHCYL1, LPCAT1, MYO9B, NNT, MVK, DUSP15, HGF, DHX15, NMNAT1, APH1B, LONP2, MAST2, SLC15A4, RCN2, C17orf75, HRH1, ELMO1, IQGAP3, ANO7, ATP9B, DYRK2, CD2, BTLA, PLD3, SRXN1, CATIP, SLFN5, P2RY8, SRGN, PTAFR, TTC28, MFSD2A, GPN3, FHIP1A, CHD7, RIPOR3, FCRL5, MPC1, SYNPO, MYO15A, KCNIP3, COBL, STIM1, ACO1, IGF2BP3, DYNC1I1, STX8, DIXDC1, CLEC4A, SLC22A1, SHKBP1, SSTR2, PFDN1, CLIP1, CYSTM1, REV3L, ASMTL, C20orf203, ARHGAP45, CD300E, RAD51B, ADGRG6, HECW2, PPM1H, TENT4B, PHTF1, ANO6, SMARCC1, KANSL1, PKIG, RHBDD2, NUCB2, CAMTA1, MIS18A, UPB1, RRM2, SEMA4F, SLC9A4, TET1, DROSHA, ELF1, CCDC197, SIDT2, ZFYVE28, ZNRF1, ARSA, TMCC2, ARMC9, DCN, ATG7, WFS1, ZPBP, KCTD16, LPAR3, FOXN4, ACTL7B, MGLL, SLC22A8, TMED10, RAB35, MATR3, SYNJ2, APBB2, SLC31A2, GALNT6, GLI3, LAPTM4A, LYPD6B, CD3E, PLCB2, IGLL5, ASXL1, TGM3, AFF1, EVPL, GNA15, DHRS12, EGR3, PLA2G12B, NAA40, BIN1, RIN3, TRABD2A, KCNH2, MEIG1, HMCN2, LAPTM5, COPS3, STIM2, NKD2, IL17RA, OSBPL11, NOX3, FURIN, NUDCD3, ELAPOR1, AKNA, HENMT1, PPARD, QSOX1, TBX3, BMAL1, NEK6, FST, EPHB3, SLF2, ANKRD13D, MBOAT4, CCNA1, FNDC3B, FBXO21, SLC22A16, CETP, ERCC1, SPECC1, FGGY, HAPSTR1, NIPAL2, PLA2G6, TRPM1, DYNC1LI2, METAP2, UCKL1, SYCE2, STAB2, RADIL, STAC2, USP42, HEXB, CNIH4, ZBED4, LARGE1, FABP5, SNX30, TET3, NCR1, ANKRD44, SKI, COL13A1, KMT2C, PTPRC, RAPGEF1, UNC93B1, DENND1A, DNAH10, ACSL3, TTC39C, NPY, DRGX, TXK, RALGDS, RAPGEFL1, ZNF516, TMEM165, PXN, IFIT1B, KMT2E, KCNQ1, TMEM63B, MSMB, CCND2, SATB1, ANKRD7, PFKFB3, ASB2, KRR1, ERGIC2, DRC1, BRD2, FTH1, SUCNR1, TSPAN9, FOXI1, CDC42BPG, DNAJC12, SLC9A8, WWOX, GNS, SEC31B, SPAG9, CEP250, SHROOM2, AMD1, CHD6, PRF1, AOAH, ZNF750, IKZF3, FFAR2, ST7, TXNRD1, LDLRAD3, MRPS22, IL16, CMKLR1, MEPE, KDM1A, CTCFL, TAPT1, TMEM130, HP, TCTN1, UACA, SIL1, PCGF3, PHLDA2, VAC14, KCNH3, PDE4D, NPRL3, RAD52, PDE3A, MYT1L, RABGAP1L, FOXE1, LRRC8C, TSEN2, CFAP298-TCP10L, ATPSCKMT, FCN1, EFR3B, LTK, CSF1R, CASP8, TRIB3, C1orf162, GINS4, TRAPPC10, TGFBR2, PCMT1, TAOK3, KIF13B, ZFAND2B, TCF7L2, SPPL3, LRGUK, INSR, NEK7, LMBR1, IFI16, SETD9, TMEM131, ARID1B, UBAP1L, FN1, DLG1, STRBP, SSH2, WDR37, DENND5A, MPRIP, DHRS2, COL23A1, ITGAL, CALHM3, SFXN5, TVP23A, ANKRD22, MC3R, PLXNC1, ZNF721, AVPR2, MGMT, DNM2, HUNK, FBXO33, PHACTR3, TMX4, MAPKAPK2, PARP4, DCK, FOXO3, SHB, CCN6, MAT1A, LHFPL2, NT5DC2, CD55, TBC1D7, KCTD20, GFI1B, TM4SF20, TPD52, MOK, IFIT3, PTPRN2, MCC, PDE4B, TBCD, ANP32E, VWA3B, MRC2, BUD13, NFIB, SRRM3, AMER3, PDIA4, NDUFAF7, PGBD5, WWC2, VPS45, SLC26A8, EIF5A2, SOCS5, CBFA2T3, TMEM237, PTEN, CNST, KIRREL3, SMARCA2, ARL6IP5, ACER3, PIK3AP1, ATP8B2, MAPKAPK3, ANG, IL1R2, SRSF10, EVI5, PGGT1B, KLF4, CAST, LYN, ST3GAL4, CACNA2D4, SLFN12L, EED, NOVA1, OGDH, DMBX1, IFT81, YWHAQ, CDC42EP4, TAS2R41, ECE1, VAPA, RCBTB2, RUNX1, TNFRSF11B, RUSC2, RASA2, CRTAC1, SUN3, TNFAIP8, MYO18A, MYOF, RFESD, SUCLA2, S100A7, NR1H2, HNRNPD, IPCEF1, PTPN3, PRR14L, SPATA13, EMILIN3, SLC9A1, CTDP1, MAML3, STEAP1B, SDC3, TUBA4A, CDCP1, HECA, GCG, CST5, UNC13B, SNX33, ATP8B1, GPR6, SLC35F2, TFEB, SH3RF2, ANKFN1, PARVG, RPL39, CHST13, MRPL33, SUB1, HMCN1, CYTH3, CD53, TAS2R38, LYSMD2, SH3GLB1, GABRG2, CRY2, RNF125, CEBPD, ADTRP, STXBP1, PPM1B, BSG, SMAD3, SHOC2, CTNND2, GAL3ST4, SLC39A10, FLT3, DGCR2, ADAM11, MFSD6, FAM9B, FERMT1, HHEX, WNT5B, SRBD1, MBP, UBL3, ELOA, C9orf43, EPHB4, SLC23A2, ELP1, ANKS1B, LDLR, MSI2, NDP, SWI5, RCL1, KLF13, SLC22A25, DNAJC17, IKBKE, CC2D2A, LRRC43, TEX51, OSBPL3, PLVAP, SLC10A4, CD300LF, ESYT2, HMGA2, ATG16L1, DESI2, SCAMP5, S100A11, GFI1, RPL22L1, REPIN1, BTD, HECTD2, FCHO1, DTNB, RGSL1, GLRX, CD9, ADCYAP1R1, PPP1R2C, SLC4A3, POLN, TRIM69, C9orf72, BPI, ALDH2, KLHL29, CAMK2D, HINFP, EGR2, LYVE1, CLASP2, FBXW11, NCOA4, SMYD3, CD1C, SNAPC2, FLI1, SPATA12, RELL1, ASIC4, BCL9L, SULT6B1, PLCL1, RALGAPA2, ADAP2, ASPHD2, HELZ, FOXB2, PPEF2, ATP6V1B2, LHPP, TLR1, HOXC5, SEMA4C, ATXN1, JARID2, FARP1, CFAP97, SLC25A37, ADGRG3, BORCS5, KRT77, PRKCZ, NR5A2, PRRT1B, MAN1C1, PILRA, TRAP1, SMG6, GLS, FCER1G, ASAP1, BCL2A1, ZDHHC19, SH2D6, UBE2E1, FOXP1, TLE3, PAX2, AHR, RNF216, AGPAT3, RAB28, ZC3H12D, PTK2, DMRTA2, C6, PLCD1, COL27A1, STX6, ZNF808, DNAJC5, SPRY2, DMBT1, PICALM, KDM4C, SYTL3, SH3PXD2B, APOLD1, RALA, SPATA19, CCR3, LYZL1, IKZF1, ARPC3, NQO1, RBM20, PC, DNPEP, KCNK13, BCAT1, PUDP, AGBL4, SH3KBP1, STC1, LTBP2, FASLG, LSP1, CARHSP1, NUDT3, HTR5A, TMEM132B, TRIM38, PDC, OCIAD1, RPH3A, EXOC2, ARF6, RP1, USP13, AMPD2, ZNF852, MEFV, MEGF10, MYCBP2, TMEM116, NUDT5, DAPK1, FAM47A, SMPD4, TLE4, HK1, ARHGAP18, NRGN, APBB3, ACOX2, AIM2, FABP7, RAP1GAP2, TGM2, PIP5K1A, GALNT12, DPH5, KCNAB2, LIMD1, TOX2, AGR3, DUSP5, PTPRJ, EEIG2, AGRP, B3GALNT1, AHDC1, CCDC149, TRAFD1, SAYSD1, BACH2, ZBTB1, CDH6, COQ2, INSYN2B, AGK, NEU3, CELSR1, JAML, MYLK4, VPS53, SDS, BUD23, XYLT2, RPTOR, SOCS2, GPX1, NRXN2, ASXL2, COPRS, OTUD7B, SNRNP48, PDS5A, LYST, TCP11, PRKCE, JAKMIP3, STX1A, LPP, IL31RA, CD86, UBN1, FCHSD2, RPAP2, FAP, OXCT2, ATXN7, HPS3, UBASH3B, TNFRSF21, UBE2D2, PPP1R9B, TTC7A, CAPN9, RNLS, ABCC8, PDP1, ECPAS, RGS10, ZNF281, CRIM1, PDIK1L, TVP23C, STEAP4, TNFRSF10D, OGA, SIGLEC8, SRPK2, SMIM29, CXorf65, NELFA, NARS2, HVCN1, TMEM176B, ATP11A, ITPR1, CXCL9, FAM184B, KCNG1, RASAL1, FAM78A, NOL4L, SEPTIN9, SLC6A11, SLC1A4, ELF4, FKBP5, XYLT1, SRD5A3, PCNX2, SEPTIN5, KCNK5, PRNP, LRMDA, SAXO6, KYNU, KDM8, MACF1, BNIP3, DGKD, ABTB2, SAMD12, PIPOX, ST3GAL1, RUBCNL, NHSL1, SCGB1A1, SLC27A1, KCND2, NEDD4L, ABAT, PXK, LETMD1, PADI1, PPP1R9A, CLIC1, RASSF2, ZDHHC14, SPMIP3, POMT1, PIP, ALDH1A2, TNFRSF10B, PLBD1, SLIT2, EXT1, PPARG, C10orf105, GLT1D1, CTIF, TUBGCP2, ZDHHC2, FBXO48, CPA4, NID1, PSMB7, CYP17A1, GFOD1, HJV, FGD3, TRIM27, RBM47, FAM178B, LUZP1, SLC35F6, MCCC2, IL22RA2, TSPAN14, EPN2, TCERG1L, SDC1, TLE6, NFIA, CD48, IFNW1, TMEM33, ZC3H7A, MYO5C, RRBP1, TMEM45B, TMEM8B, STK10, MPZL1, RNF138, TPK1, CLEC16A, CD28, OR6B1, RNF135, PEBP4, ZNF679, CCDC175, H2AC4, PLEC, CORO1C, ABR, FGFR2, SH3BP5, RERE, SPATS2, SCAI, CDH23, PRKAG1, OSBPL2, STS, CHRNA4, POMP, BATF, ABCA13, HIBADH, ADAMTSL1, PSAP, ATP2B2, TACC2, CYP4F22, ZBTB7C, NPLOC4, KDM4B, DOCK4, GSTK1, DPYSL2, GOLGA3, ERCC3, CDKN1B, CADM1, PI4K2A, PROK2, GAB3, PPP1R37, FAR2, FOXO1, ZNF425, PIP4P2, CLDN3, FANCC, NTSR1, CCL1, TSEN34, TIMM10, ARHGEF6, KCTD1, TSPAN5, IPO8, PIK3R5, ANK1, SYNE2, PTPN1, DSE, ETS1, DYSF, PSMD3, KSR1, BEND3, UPK3A, WWTR1, DHX32, GPAT3, SLC12A7, PLEK, LAP3, DNAI2, HK2, FPR1, CDC42EP3, ADARB1, PTPRD, PADI4, PRKAG2, IP6K3, ZFP36L2, ERLIN1, ASGR2, PTHLH, KCNMA1, GRIK3, MGRN1, TM9SF3, ZCCHC14, CEP63, LAMC1, TRERF1, METTL9, GSAP, ARRB1, COLEC12, MLLT3, IER5L, TBL1X, RPL23A

Column: 41388_2021_2123_MOESM6_ESM.xlsx-Spreadsheet_3-Unnamed_20; 41388_2021_2123_MOESM6_ESM.xlsx-Spreadsheet_3-Unnamed_21
Caption: by GSE1 only in DMSO condition” and “GSE1- bound regions only upon MC2580” (Table **S5**)  Table S5
Genes (302): SEMA3D, CDC42BPB, ABCG4, INPP4A, ZNF26, DENND10, GRK1, UHRF2, IGF1, SLC47A1, WWOX, KLHL29, PDE2A, TBX3, ADGRD1, PBLD, EPHA1, KLHL35, LCORL, GRIK4, CUX2, TRAPPC5, FOLR1, SEMA3A, POU6F2, CSRNP3, POTEA, SLC7A1, CD40, CPXM2, CA5A, MAST3, BIN2, ACRV1, SMIM30, AMPH, GNAT1, ASIC1, MYO7B, PCMTD2, NEU3, SDK1, COG4, CDS2, ANKRD2, NUAK1, BNIP5, HS3ST1, PCDH15, PLCZ1, BTBD16, BMP7, TMEM132D, NFKB2, CUX1, CAMKK2, ZNF518B, CHRNG, GLIS3, FREM1, PIGG, TERT, AKR1D1, LPIN3, ADAMTS12, LNX1, UBE3C, RNASEH2C, GARS1, C1D, DLG2, CORO1C, SYTL2, NAMPT, CIT, EBF3, ZDHHC21, ARAP2, ZNF804B, MYT1L, CCDC91, MRPS33, CCDC171, FAM53A, GHRHR, RELL1, CCDC60, SIN3A, FAM222A, RXRA, CLIP2, SLC36A4, GZF1, NWD2, GALNT17, VWCE, CCDC83, CARD11, EIF4B, TYRP1, EEPD1, STRA6, PTPRD, ANKH, PUM3, PYGM, SRRM4, ABCC9, KLF14, MAPRE3, ABTB3, RIMBP2, TLR9, MCU, LINGO2, TMEM132B, CDH23, ACTR3B, NXPH1, WDR38, ADCY1, NPAS2, AHCYL2, CMTM1, KIAA1549, RIC1, ADRA2C, C5orf22, PI16, HCN1, GPBAR1, TMEM230, MGMT, PERP, KCTD10, UBR3, DCTN1, TTN, EXOC4, FBRSL1, ADAM12, SMIM20, ADAMTS20, ORC3, MYO1G, CDC14C, GPNMB, RNF212, DOCK4, PKD1L1, RASGRF1, CTNND2, PTPN20, TCHP, RCL1, TAGLN2, BMPER, HECW2, LLGL1, DRAM1, PFKFB4, TNS3, HIRA, ATP8A2, WIPI2, HTT, RAB28, ZNF718, EIPR1, TMEM177, FEZ2, SMARCA2, JAK2, CFAP54, GLI3, TMTC1, LRIT2, SPRED2, KIDINS220, TMEM238L, SOX5, TNIP2, LRP2, C13orf46, CAPZA2, UTF1, PTPRN2, MME, ADAMTSL1, AGBL1, TCEA2, ACO1, GLRX3, ITPR2, VPS41, DNAI7, DMAC1, PCSK2, ZNF728, AOAH, TUBB3, DMRT2, SDHD, GRB10, ITPRID1, AFAP1L2, PROKR1, XRRA1, PCED1B, MED10, APBB2, ANKDD1A, OTULIN, LMNTD1, EN1, POM121L12, TMEM11, LINGO1, EFR3B, PHF14, FARP2, SORCS2, HERPUD2, CHRM1, SLC2A9, GFPT1, COL9A3, RIC8B, SND1, CNTNAP2, LDB2, PIGX, OSR1, CYP3A43, OGDH, BNC2, C10orf90, NPY, CYP3A7, SNAPC3, KDM4C, INPP5F, NOBOX, LMOD2, COL2A1, DNAH10, DUSP29, ACACB, SOS1, NTM, TRIO, HMX1, HHATL, DPYSL4, HTR5A, CACNA2D1, CPNE8, GDF10, TAS2R60, ANKK1, RAPGEF5, PLPP4, EGFR, LYRM4, ARHGAP22, RNASEH2B, KAT6B, FRAT1, EPHA5, JAZF1, H1-4, SPECC1, FA2H, ITPK1, RBM20, PCBP3, PAX4, ETNK1, TBATA, FBXO21, CLEC4M, SMARCD3, HSPA12B, PLCB4, H3-5, ZNF800, DNAJB9, ZDHHC14, UBE2H, CBX3, RPH3A, ST8SIA1, SULF2, FAR2, TAC3, DAO, ATXN2, C2CD5, DDX18, AMOTL1, CTTNBP2, HDAC11

Column: 41388_2021_2123_MOESM6_ESM.xlsx-Spreadsheet_4-Unnamed_20
Caption: by GSE1 only in DMSO condition” and “GSE1- bound regions only upon MC2580” (Table **S5**)  Table S5
Genes (1042): SKI, SYNJ2, ORAI2, CA6, STAC2, DCAF12, NFATC1, C12orf43, MGMT, ANAPC7, ESF1, ACTB, CCDC88C, TOM1L2, CYBA, C2orf42, RSRC2, SPRY4, MVB12B, SLC24A2, PDCD1, LST1, KIAA0513, NEDD9, ST3GAL2, ZDHHC19, GNAI2, ABR, SLC43A3, GALNT6, TNXB, ATP2C1, ATG101, VCAN, PLXND1, NR5A2, HTRA1, LRRC25, LCP2, SLC47A1, SDC3, TRPM4, MYRF, TPTE, RCL1, DIS3L2, AHNAK, C2CD5, ARHGEF2, RGS3, DOP1B, MICALL2, FMNL1, NAA16, COMMD7, RASSF8, LMNTD1, SNTB2, PI16, TFAP2A, RCN3, TNFRSF4, ATOSB, FGFR1, POU2F3, MRPS18A, ZNF121, USP6NL, GLIS3, CCNI, COX7A2L, ADAMTS17, TMEM272, DUS2, PDGFB, ZEB2, DCPS, NRGN, ARHGEF12, AGTPBP1, ATG16L2, CSF1R, GAB2, LAPTM5, TAFA5, JAKMIP1, ASXL2, STAT6, PLA2G4A, TENT5A, ZMIZ1, NFE2L2, LITAF, ID1, CCDC112, CYP26B1, C2CD2, SPCS1, COMMD1, DNAH14, NFIB, MAEA, SRGN, RBM20, PECAM1, TFEB, DIP2C, IRF5, WT1, CNR2, ADAMTS2, AFAP1, TGM3, ELF1, CYP2W1, SMAD7, CD6, DGKZ, NEK6, PBX1, LMNA, CERS4, TADA2B, FBXL4, COX4I1, DDX52, TMEM53, HLA-E, POLR1A, SPIDR, RFC1, SPECC1, TXN2, ARHGAP25, EDDM13, C6orf118, SIGLEC9, CDC42EP3, PLEKHA5, GMCL2, GATA2, SATB2, CHST12, ZHX3, BCL2L14, PLCG2, TPCN1, SLC14A1, PTP4A2, IL17RE, CBL, PLCB1, MARCHF8, ADGRF3, DBI, COQ2, RTN4R, PTGIS, TMEM18, PNP, SUN1, SH2B3, GON4L, EHF, LCP1, IGFL2, GARNL3, RASA3, GSE1, PHF19, ARHGEF18, IGFL1, HIF3A, SND1, MARK3, PLAAT5, MMP9, DNAI7, RNASE1, CCDC33, TRPM2, N4BP2, SPRY2, GHDC, AEBP2, AGAP1, PRKCZ, CAT, TGFA, C11orf24, RD3, AMPD3, C6orf52, VEGFA, DGKI, SMCO2, MS4A3, ANKRD7, SPN, VIM, LILRB3, MBNL2, RPN1, SRXN1, KCNAB2, DBNDD1, ARSG, AMZ1, CYTH3, ETS1, RPS6KA1, DDIT4, SEMA5B, ZNF846, TMEM131L, HSPB1, DGKH, FRG2B, NECTIN1, FGD2, ZNF365, PAPOLG, PDE6H, CST3, PLD1, GPALPP1, TMC1, SYPL1, KDM7A, TMEM121B, MORN3, FLOT1, SMIM14, NOVA2, NEURL1, STIM2, CYTL1, CPPED1, MLXIPL, PPP3R2, FOXN2, SLC25A3, PXN, TRAFD1, HTR3E, R3HCC1L, PITPNC1, ZC3H18, PAK1, GAS7, SV2B, TIPE3, ZFYVE28, LGR6, XYLT1, FEZ1, UBASH3B, EGFLAM, MLLT3, PDHX, MEPE, PTGES, KIF26B, URGCP, MCMBP, ARAP1, C1QTNF4, SLC12A3, PPARGC1A, SERINC5, RIC8B, CRTAM, MBD5, PPP1R16B, GNB5, SH3BP5L, DESI1, COL13A1, PTGES3, DBNL, TACC2, MCTP2, HNRNPLL, AUTS2, CACNB4, KCNH2, ADPRHL1, RTN4, SH3BP5, BCL3, ARHGEF33, NIBAN3, MAN1C1, SEMA4D, CD86, MARF1, SGMS1, RXRA, FRA10AC1, CCND3, ILF3, GRIK4, EEIG1, HECW2, AP5B1, MAP1LC3B2, GSR, GTF2I, CHD7, EXT1, STAB1, CFLAR, STIP1, NOSIP, EFCC1, JARID2, TK2, FLRT1, KIF21B, FLNC, HHEX, RBMS1, DMAC1, C9orf72, OSR1, RNF144A, DNAJB6, SMIM29, RIN1, ZNF627, RNLS, CRACDL, KCTD7, USP3, SPON1, SORL1, ARID3B, ATG13, UBAP1, CD248, GNG4, RALGPS1, FSCN1, ETNK1, APOH, HPCAL1, CCDC97, ITM2C, SNAI1, TOR1AIP2, NKG7, CDC42EP4, PTPN3, AP4S1, SYMPK, WNT10A, CUEDC1, GTF2IRD2B, LATS2, RALGAPA2, AKIRIN2, CASS4, TMEM217, DYSF, UBAP2, SNED1, PAX3, SH2B2, ALOX5AP, ZNRF2, PTCH1, OTULIN, ATP13A2, GRK5, VRK1, CYP27A1, TMEM230, ZNF716, NACC2, ACVR1B, IFRD1, TOX2, PTPN14, SLC60A1, SSH1, CD58, IL1RN, ETV1, ZFHX3, RPS6KA2, LGALS3, PGM2, ENPEP, LTA4H, PROS1, MPZL3, CD36, TSKU, RBM47, SMC3, OSBPL5, STXBP5, TDRD15, UBE2H, SLC75A1, E2F1, CPAMD8, CDKN2D, PARVB, LONRF2, ZNF592, PITPNM2, IRX5, GALM, MOB3B, CCDC91, ST8SIA1, INPP5F, LYPD6B, FNDC11, CCL2, OCSTAMP, AMN1, PRDM7, FMNL2, HVCN1, GSAP, EGR3, RAB37, SERPINE1, PRMT2IP, BLM, PIGU, EPS15L1, LRRC20, RELL1, IRS1, GRIFIN, CAMKMT, MEF2A, DUSP5, PLIN2, TMEM74, AHI1, CHAT, ACSL1, CUX2, GPAM, STING1, TCF7L2, SERPINB6, IQGAP3, LHFPL6, APOD, NFKBIA, TCF12, ATF7IP, RHOH, PDCD1LG2, ZCWPW1, PLXNC1, PTEN, CDH22, DAG1, SYT2, ARHGAP22, KDM2A, FADS3, ARHGAP4, PTK2B, UPK3A, ZNRF3, ARHGAP26, KCNG1, SPON2, MYLIP, TGFB2, MAP7, RASSF3, DRAXIN, ANKS1A, PRKAG2, ARAP2, NUP210L, SMIM20, COL10A1, TEX30, RUNX1, ZNF341, SLC51A, INTS1, ANTXRL, ADGRG5, STK10, FGF2, SAXO6, STK38L, MSN, TPM4, RXRG, ATG9A, XYLB, KLF2, C11orf86, SYN3, CD47, NRG3, PTMA, HS3ST1, HRH1, CWH43, MRPL33, ACAD10, CLIC5, ADGRE2, R3HCC1, SPACA9, SCARB1, NRXN2, TAMALIN, STX2, OLIG3, CUX1, LRMDA, ATP2B1, ERMP1, ALKBH3, MARCHF2, NFX1, SLCO1C1, RILPL1, MAFB, CALHM3, CHGB, PIK3C2B, RREB1, MYL10, CCNL1, MMP7, FIGNL1, PKHD1, XXYLT1, MAP3K14, PHACTR1, METTL9, CRTC3, COL26A1, SEMA3G, NTRK2, PHACTR3, DYRK1A, PLXDC1, LRRC8D, LYST, PRDM11, ABTB2, RNF166, TET1, RGS2, KIFBP, PTPN1, SLC7A10, FOSL2, GNA12, TRIM8, FBN3, MAGEF1, RHOB, EPHB4, MLANA, OTULINL, CXXC5, STARD9, SLC9A8, RSPO1, CDCA7, IQSEC1, LHPP, TATDN2, DNAJA1, AAK1, GHITM, FOXN4, USP48, SYTL3, DENND3, RAB31, IL20RA, GRB10, PPP2R2D, AGTRAP, SPDYE3, CMIP, MAS1L, MKLN1, ZNF821, GHRL, MAP3K1, ANKH, TMEM72, AXIN1, OAZ1, SLC18A1, SUGCT, GFI1, C20orf203, FCGR2A, PREX1, EPHA10, THOC1, PLAUR, DTX1, TSPAN16, TLR9, RCN1, RGS6, BNC2, WNT6, RFX3, RIN2, CCT6B, KLHL29, ALDH1A2, FLT4, SSPN, THY1, PLEKHG7, MYH9, ARL5C, CTTNBP2, HK2, NOS3, SIK3, CHCHD6, PLCL1, ROR2, KIAA1755, GCNT1, PLEK, PSAP, KIAA0232, FBRSL1, LOXL4, TRIP4, CCL20, TMC3, CFAP61, MCM3, BPI, FLT1, ITGAD, ETFBKMT, SMPD3, FLT3, GLI3, MAD1L1, P2RX7, PEMT, RBMS2, RPS6, TDRD9, KDSR, NCOR2, ABCA2, SASH1, KCNJ12, AFG1L, NLRC5, OVCH1, TESC, MMP17, EHD1, TBC1D1, SREBF1, CTTN, TAS2R40, KCNV2, KNTC1, HAAO, ALDH2, RBAK, IL37, FAR2, PHC2, IGFL4, AIM2, PNMA8B, PRR5L, CTDP1, IGF2BP3, MIGA2, ADAMTSL1, SIGLECL1, PPCDC, MAP3K8, GINS3, IKZF1, PDXK, CYP27C1, REPS2, ADAM8, GTF2IRD1, MGAT4B, LYRM1, PTGER4, CORO1C, MAGEB16, PTPRCAP, THSD7B, CLDN9, DIAPH1, DNAH17, RAB5B, PNKD, MGRN1, ZFP36L1, RAPH1, WDR86, SLC26A11, RNF130, USP20, TBC1D14, KLHL42, CLEC4M, IL10RA, TNFRSF14, PCIF1, GPR12, ANAPC5, POMP, LAMP3, SYNGR1, RAI1, IL33, TNS3, RAD50, MEOX1, NOD1, BLOC1S4, FTO, C1QTNF7, OR2Z1, ITGA11, LGMN, EMP1, CCDC71L, CTCFL, EFHC2, LRRK2, HDC, TSPAN18, DUSP10, CRK, SRD5A1, TMEM44, EFNB2, STXBP2, ITGB2, SRC, IQGAP2, PCSK6, CD38, AIFM2, PPP1R35, FGF21, DMRT1, LIMD1, EVPLL, CDA, LMTK2, JAK2, SLC39A10, LARP4B, PLEKHO2, DTHD1, ARIH2, ANGPT1, NAMPT, SOCS3, SLC36A1, KANK3, USP12, GABBR2, FOXN3, VSIR, NAV3, ACTL7B, DMWD, ANK1, ZBTB16, ZNRF1, ACER2, PPM1H, WNT5B, ABCB10, POR, XDH, ZCCHC24, CYBB, JAML, CAMK1D, PRLHR, SEPHS2, TLE3, ITGA6, TNFRSF10C, NECTIN4, LGSN, TRIB1, BRI3, B4GALNT3, SYT12, CLIP2, PTK2, METRNL, NPBWR2, DOCK9, PIM1, ELK3, BLTP3B, RBPJ, UPP1, ZNF317, TEX26, QKI, GDF10, PCGF3, KDM4C, COL15A1, TFAP2C, GRK2, SH3BP2, PNRC1, TMEM154, ANKDD1A, FGF6, CXCR3, CRISPLD2, RARB, CORO1A, NMUR1, SLC35F6, APTX, MBP, NOPCHAP1, BAHCC1, QPRT, HAL, ADCY7, ANK2, CPSF4L, B3GNT2, ZSCAN25, CAMKK2, ATP6V1G2, GPR141, GRID1, GET1, SCPEP1, PLCB2, CPNE5, TMCC2, CALR, ZNF532, SSBP3, FOXO3, CAPZA3, DRC10, PTPRN2, SPACA1, HS6ST1, KSR1, COPB1, RYR1, IRF2BP1, KANK1, RGSL1, NUDT7, HSH2D, PRDM1, DNAAF9, DAP, ST3GAL4, ADAMTS15, GYPC, KMT2E, TRIM55, FOXS1, DLEU7, ADAM22, SBF1, PIK3AP1, SGSM1, UNC13B, DOCK10, SCRG1, ZNF318, PLD3, GTSF1L, FAM9C, AK9, KRT7, SPNS3, DGKQ, TBC1D8, TNRC18, DHCR24, ARHGAP23, MICU1, STAT3, IGF2R, OR7E24, RBM19, ATG7, LHX6, TSPAN3, NDST1, RRP12, C12orf71, SIGLEC8, RAB43, CNIH3, DRC7, CCR3, P2RY2, HIP1, MPO, TPST1, CTNNA1, ZNF33A, SMIM30, CPQ, BRI3BP, EPHA2, LIPM, ADRB1, RFFL, EDN3, ETV6, SPRY1, ADORA2B, FNDC3B, YWHAG, CHST11, MFAP4, SULF2, TJP1, TMCC3, UNCX, WDFY4, FCHSD2, FAM156B, DOCK8, MYEOV, INPP5A, TNFRSF18, LIG3, IER2, ATE1, CYTH4, HTRA3, PARVG, MARCO, FGL1, MYO18A, NIBAN2, ZNF266, PKM, CTAGE1, POC1B, STK24, TBPL1, DHRS12, CIROZ, GPT2, MYB, KCTD6, SLC37A3, SLCO4A1, ADD3, DUSP6, NDRG1, ESD, EMC8, PADI2, SMARCA2, SIGLEC7, TSPAN32, SLC1A1, GCGR, GNG2, MB, BCAR3, TMEM243, DAGLA, ATXN1, COA8, KCTD12, CLMB, CXCR4, KREMEN1, CNTLN, LAT2, JAG1, INPP5D, MICAL2, CCDC57, CMAS, GALNS, TMEM116, RASSF4, STK17B, IL17RA, PTX3, KLF4, FOXO1, MLNR, EEPD1, MYCBP2, ANXA11, CLEC17A, LASP1, DRC1, ME1, AKR1A1, CD1A, CMKLR1, GYS2, NRCAM, GLDC, FGFR3, AGPAT4, BMERB1, WDR1, VLDLR, SYTL1, SLC13A5, ITGA4, ZNF706, RAB3D, SLC2A9, TRIM24
